Paper: PMC11101451
Source: Rummagene, which extracts columns of genes from supplementary tables. Genes are given as human symbols even where the study used another organism, and not in the table's order.

Column: 41467_2024_48283_MOESM4_ESM.xlsx-Orthologs-Unnamed_6
Genes (1083): A2M, A2ML1, ABRA, ACAN, ACE, ACE2, ACR, ADAM10, ADAM11, ADAM12, ADAM15, ADAM17, ADAM18, ADAM19, ADAM2, ADAM20, ADAM21, ADAM22, ADAM23, ADAM28, ADAM29, ADAM30, ADAM32, ADAM33, ADAM7, ADAM8, ADAM9, ADAMDEC1, ADAMTS1, ADAMTS10, ADAMTS12, ADAMTS13, ADAMTS14, ADAMTS15, ADAMTS16, ADAMTS17, ADAMTS18, ADAMTS19, ADAMTS2, ADAMTS20, ADAMTS3, ADAMTS4, ADAMTS5, ADAMTS6, ADAMTS7, ADAMTS8, ADAMTS9, ADAMTSL1, ADAMTSL2, ADAMTSL3, ADAMTSL4, ADAMTSL5, ADGRA3, ADGRB1, ADGRB2, ADGRB3, ADGRE1, ADGRE2, ADGRE5, ADGRG6, ADGRL1, ADGRL2, ADGRL3, AGBL4, AGBL5, AGRN, AMBP, AMH, AMIGO1, AMIGO2, AMIGO3, ANGPT1, ANGPT2, ANGPT4, ANGPTL1, ANGPTL2, ANGPTL3, ANGPTL4, ANGPTL5, ANGPTL6, ANGPTL7, ANOS1, ANXA1, ANXA10, ANXA11, ANXA13, ANXA2, ANXA3, ANXA4, ANXA5, ANXA6, ANXA7, ANXA8, ANXA8L1, ANXA9, APLP1, APLP2, APOBR, APP, ARMCX2, ARSA, ARSB, ARSD, ARSF, ARSG, ARSH, ARSI, ARSJ, ARSK, ARSL, ASGR1, ASGR2, ASIC1, ASIC2, ASIC3, ASIC4, ASIC5, ASPN, ASTL, ASXL3, ATP6V1E1, ATP6V1E2, ATRN, ATRNL1, BACE1, BACE2, BCAN, BMP1, BMP10, BMP15, BMP2, BMP3, BMP4, BMP5, BMP6, BMP7, BMP8A, BMP8B, BMPER, BOC, C11orf24, C1QC, C1QTNF9, C1QTNF9B, C3, C4A, C4B, C4B_2, C5, CACNA1A, CADM1, CCBE1, CCDC186, CD109, CD180, CD207, CD209, CD248, CD302, CD69, CD93, CDCP2, CDKN2AIP, CDSN, CELA1, CELA2A, CELA2B, CELSR1, CELSR2, CELSR3, CFD, CFP, CHAD, CHADL, CHI3L1, CHI3L2, CHIA, CHID1, CHIT1, CHODL, CLC, CLEC10A, CLEC12A, CLEC12B, CLEC17A, CLEC18A, CLEC18B, CLEC18C, CLEC19A, CLEC1A, CLEC1B, CLEC2A, CLEC2B, CLEC2D, CLEC2L, CLEC3A, CLEC3B, CLEC4A, CLEC4C, CLEC4D, CLEC4E, CLEC4F, CLEC4G, CLEC4M, CLEC5A, CLEC6A, CLEC7A, CLEC9A, CNTN2, CNTN4, CNTN5, CNTN6, CNTNAP4, COCH, COL10A1, COL11A1, COL11A2, COL12A1, COL14A1, COL15A1, COL16A1, COL17A1, COL18A1, COL19A1, COL1A1, COL1A2, COL20A1, COL21A1, COL22A1, COL24A1, COL25A1, COL27A1, COL28A1, COL2A1, COL3A1, COL4A1, COL4A2, COL4A3, COL4A4, COL4A5, COL4A6, COL5A1, COL5A2, COL5A3, COL6A1, COL6A2, COL6A3, COL6A5, COL6A6, COL7A1, COL8A1, COL8A2, COL9A1, COL9A2, COLEC10, COLEC11, COLEC12, CORIN, CPA1, CPA2, CPA3, CPA4, CPA5, CPA6, CPAMD8, CPB1, CPB2, CPE, CPM, CPN2, CPO, CPVL, CPZ, CRACDL, CRB1, CRB2, CRELD1, CRELD2, CRIM1, CRISP1, CRISP2, CRISP3, CRISPLD1, CRISPLD2, CSMD1, CSMD2, CSMD3, CSPG4, CST1, CST11, CST2, CST3, CST4, CST5, CST6, CST7, CST8, CST9, CST9L, CSTL1, CTBS, CTRB1, CTRB2, CTRC, CTRL, CTSA, CTSB, CTSC, CTSD, CTSE, CTSF, CTSH, CTSK, CTSL, CTSO, CTSS, CTSV, CTSW, CTSZ, CUBN, DCC, DCN, DDRGK1, DHH, DLG1, DLG2, DLG3, DLG4, DLL3, DLL4, DMBT1, DSCAM, DSCAML1, DSPP, DUOX1, DUOX2, DYDC1, DYDC2, EFEMP1, EFEMP2, EGF, EGFL6, EGFL7, EGFLAM, EGLN1, EGLN2, EGLN3, ELSPBP1, EMSY, ENAH, ENDOU, EPPIN, EPPIN-WFDC6, EPX, ERC1, ERC2, EYS, F10, F11, F5, F7, F9, FAF2, FAT1, FAT4, FBLN1, FBLN2, FBLN5, FBLN7, FBN1, FBN2, FBN3, FBXO42, FCER2, FCGBP, FCN1, FCN2, FCN3, FGA, FGB, FGF1, FGF10, FGF11, FGF12, FGF13, FGF14, FGF16, FGF17, FGF18, FGF19, FGF2, FGF20, FGF21, FGF22, FGF23, FGF3, FGF4, FGF5, FGF6, FGF7, FGF8, FGF9, FGG, FGL1, FGL2, FIBCD1, FLRT1, FLRT2, FLRT3, FMOD, FN1, FRAS1, FREM1, FREM2, FREM3, FRMPD2, FRZB, FST, FSTL1, FSTL3, FSTL4, FSTL5, FZD1, FZD10, FZD2, FZD3, FZD4, FZD5, FZD6, FZD7, FZD8, FZD9, GALNS, GAS6, GDF1, GDF10, GDF11, GDF15, GDF2, GDF3, GDF5, GDF6, GDF7, GDF9, GLCE, GLDN, GLIPR1, GLIPR1L1, GLIPR1L2, GLIPR2, GNS, GP5, GPC1, GPC2, GPC3, GPC4, GPC5, GPC6, GREM1, GREM2, GRIFIN, GRIP1, GZMH, HABP2, HAVCR1, HCFC1, HCFC2, HEG1, HMCN1, HMCN2, HMSD, HPN, HPX, HRNR, HSPG2, HYAL1, HYAL2, HYAL3, HYAL4, IDS, IGDCC4, IGFALS, IGLON5, IGSF10, IGSF21, IGSF9, IHH, IL12RB2, IL16, INHA, INHBA, INHBB, INHBC, INHBE, ISLR, ISLR2, ITGA1, ITGA11, ITGA2, ITGAM, ITGAX, JAG1, KCP, KERA, KLHDC1, KLHDC3, KLHDC4, KLK13, KLK14, KLK5, KLKB1, KLRB1, KLRC1, KLRC2, KLRC3, KLRC4-KLRK1, KLRD1, KLRF1, KLRF2, KLRG1, KLRG2, KLRK1, KMT2D, LAMA1, LAMA2, LAMA3, LAMA4, LAMA5, LAMB1, LAMB2, LAMB3, LAMB4, LAMC1, LAMC2, LAMC3, LAMP3, LAYN, LDLR, LEFTY1, LEFTY2, LGALS1, LGALS12, LGALS13, LGALS14, LGALS16, LGALS2, LGALS3, LGALS4, LGALS7, LGALS7B, LGALS8, LGALS9, LGALS9B, LGALS9C, LGALSL, LGI4, LGR4, LGR5, LGR6, LIN7A, LIN7B, LIN7C, LINGO1, LINGO2, LINGO3, LINGO4, LNX1, LNX2, LPA, LPO, LRCH2, LRFN1, LRFN3, LRFN5, LRG1, LRIG1, LRIG2, LRIG3, LRIT3, LRP1, LRP11, LRP12, LRP1B, LRP2, LRP4, LRP6, LRP8, LRRC15, LRRC24, LRRC26, LRRC3, LRRC32, LRRC38, LRRC3B, LRRC3C, LRRC4B, LRRC4C, LRRC55, LRRC70, LRRN1, LRRN2, LRRN3, LRRN4, LRRTM1, LRRTM2, LRRTM3, LRRTM4, LRTM1, LRTM2, LSAMP, LTBP1, LTBP2, LTBP3, LTBP4, LUM, LY75, LY75-CD302, LZTR1, MACF1, MAGEE1, MAGI2, MAGI3, MAP7D1, MARCO, MATN1, MATN2, MATN3, MATN4, MBL2, MDC1, MEGF10, MEGF11, MEGF6, MEGF8, MEGF9, MEP1A, MEP1B, MFAP1, MFAP4, MFHAS1, MFRP, MGAM2, MICOS10-NBL1, MMP1, MMP10, MMP11, MMP12, MMP13, MMP14, MMP15, MMP16, MMP17, MMP19, MMP2, MMP20, MMP21, MMP23B, MMP24, MMP25, MMP26, MMP27, MMP28, MMP3, MMP7, MMP8, MMP9, MNAT1, MPDZ, MPO, MRC1, MRC2, MSANTD3-TMEFF1, MST1, MSTN, MUC1, MUC12, MUC13, MUC16, MUC17, MUC19, MUC2, MUC20, MUC21, MUC22, MUC3A, MUC3B, MUC4, MUC5AC, MUC5B, MUC6, MUC7, MUSK, MYO18A, MYOC, NACA, NAPSA, NCAM1, NCAN, NECTIN1, NECTIN3, NECTIN4, NEGR1, NELL1, NELL2, NID1, NID2, NODAL, NOTCH1, NOTCH2, NOTCH3, NOTCH4, NPNT, NRP1, NRP2, NRROS, NRXN1, NRXN3, NTM, NTN1, NTN3, NTN4, NTN5, NTNG1, NTNG2, NUP214, NUP58, NUP62, NYX, OBSCN, OBSL1, OGFOD1, OGFOD2, OLFM1, OLFM2, OLFM3, OLFM4, OLFML1, OLFML2A, OLFML2B, OLFML3, OLR1, OMD, OPCML, OPTC, OTOG, OTOL1, OVCH1, OVCH2, OVGP1, P4HA1, P4HA2, P4HA3, P4HTM, PAPLN, PARD3B, PATJ, PCOLCE, PCOLCE2, PDGFA, PDGFB, PDGFC, PDGFD, PDZD2, PDZRN4, PEAR1, PGA3, PGA4, PGA5, PGC, PGF, PI15, PI16, PKD1, PKD1L2, PLA2R1, PLAT, PLAU, PLG, PLOD1, PLOD2, PLOD3, PODNL1, POLR2A, POM121, POM121C, POSTN, PPP1R9A, PRELP, PRG2, PRG3, PRG4, PROC, PROS1, PRRC2C, PRSS1, PRSS2, PRSS21, PRSS22, PRSS27, PRSS3, PRSS33, PRSS36, PRSS38, PRSS41, PRSS48, PRSS50, PRSS55, PRSS56, PRSS8, PRTG, PTGS1, PTGS2, PTPN13, PTPRA, PTPRB, PTPRC, PTPRD, PTPRE, PTPRF, PTPRG, PTPRK, PTPRM, PTPRS, PTPRT, PTPRU, PTPRZ1, PVR, PXDN, PXDNL, PZP, R3HDML, RABEPK, RECK, REG1A, REG1B, REG3A, REG3G, REG4, REN, RIPOR1, RNF111, RNF213, ROBO1, RTN4R, RTN4RL1, RTN4RL2, RXFP1, RXFP2, SCARF1, SCNN1A, SCNN1B, SCNN1D, SCNN1G, SCPEP1, SCUBE1, SCUBE2, SCUBE3, SDC1, SDC2, SDC3, SDC4, SDK1, SDK2, SELE, SELL, SELPLG, SEMA3A, SEMA3B, SEMA3C, SEMA3D, SEMA3E, SEMA3F, SEMA3G, SEMA4A, SEMA4B, SEMA4C, SEMA4D, SEMA4F, SEMA4G, SEMA5A, SEMA5B, SEMA6A, SEMA6B, SEMA6C, SEMA6D, SEMA7A, SERPINA1, SERPINA10, SERPINA11, SERPINA12, SERPINA2, SERPINA3, SERPINA4, SERPINA5, SERPINA6, SERPINA7, SERPINA9, SERPINB1, SERPINB10, SERPINB11, SERPINB12, SERPINB13, SERPINB2, SERPINB3, SERPINB4, SERPINB5, SERPINB6, SERPINB7, SERPINB8, SERPINB9, SERPINC1, SERPIND1, SERPINE1, SERPINE2, SERPINE3, SERPINF1, SERPINF2, SERPING1, SERPINH1, SERPINI1, SERPINI2, SEZ6, SEZ6L, SFRP1, SFRP2, SFRP4, SFRP5, SFTPA1, SFTPA2, SFTPD, SGSH, SHH, SLIT1, SLIT2, SLIT3, SLITRK1, SLITRK2, SLITRK3, SLITRK4, SLITRK5, SLITRK6, SMOC1, SMOC2, SNED1, SORL1, SP1, SPAM1, SPARC, SPARCL1, SPEG, SPINK1, SPINK14, SPINK2, SPINK4, SPINK5, SPINK6, SPINK7, SPINK9, SPINT1, SPINT2, SPINT3, SPINT4, SPOCK1, SPOCK2, SPOCK3, SPON1, SPON2, SPRR3, SSC5D, ST14, STS, STXBP4, SULF1, SULF2, SVEP1, TECTA, TENM2, TFPI, TFPI2, TG, TGFB1, TGFB2, TGFB3, TGFBI, THBD, THBS1, THBS2, THSD4, THSD7A, THSD7B, TIMP1, TIMP2, TIMP3, TIMP4, TINAG, TINAGL1, TLL1, TLL2, TLR1, TLR2, TLR3, TLR4, TLR5, TLR7, TLR8, TLR9, TMEFF1, TMEFF2, TMPRSS11A, TMPRSS11B, TMPRSS11D, TMPRSS11E, TMPRSS11F, TMPRSS12, TMPRSS13, TMPRSS15, TMPRSS2, TMPRSS3, TMPRSS4, TMPRSS5, TMPRSS6, TMPRSS7, TMPRSS9, TNC, TNFAIP6, TNN, TNR, TNRC18, TNRC6B, TNXB, TPBG, TPO, TPSAB1, TPSB2, TPSD1, TPSG1, TRIL, TRO, TSKU, TTN, TXNDC11, UBAP2L, UMOD, UNC5B, UNC5C, UNC5D, USH2A, VASN, VCAN, VEGFA, VEGFB, VEGFC, VEGFD, VIT, VTN, VWA2, VWCE, VWF, WFDC6, WFDC8, WFIKKN1, WFIKKN2, WIF1, WNT1, WNT10A, WNT10B, WNT11, WNT16, WNT2, WNT2B, WNT3, WNT3A, WNT4, WNT5A, WNT5B, WNT6, WNT7A, WNT7B, WNT8A, WNT8B, WNT9A, WNT9B, ZAN

Column: 41467_2024_48283_MOESM4_ESM.xlsx-Orthologs-Unnamed_7
Genes (1076): A2M, A2ML1, ABRA, ACAN, ACE, ACE2, ACR, ADAM10, ADAM11, ADAM12, ADAM15, ADAM17, ADAM18, ADAM19, ADAM2, ADAM20, ADAM21, ADAM22, ADAM23, ADAM28, ADAM29, ADAM30, ADAM32, ADAM33, ADAM7, ADAM8, ADAM9, ADAMDEC1, ADAMTS1, ADAMTS10, ADAMTS12, ADAMTS13, ADAMTS14, ADAMTS15, ADAMTS16, ADAMTS17, ADAMTS18, ADAMTS19, ADAMTS2, ADAMTS20, ADAMTS3, ADAMTS4, ADAMTS5, ADAMTS6, ADAMTS7, ADAMTS8, ADAMTS9, ADAMTSL1, ADAMTSL2, ADAMTSL3, ADAMTSL4, ADAMTSL5, ADGRA3, ADGRB1, ADGRB2, ADGRB3, ADGRE1, ADGRE2, ADGRE5, ADGRG6, ADGRL1, ADGRL2, ADGRL3, AGBL4, AGBL5, AGRN, AMBP, AMH, AMIGO1, AMIGO2, AMIGO3, ANGPT1, ANGPT2, ANGPT4, ANGPTL1, ANGPTL2, ANGPTL3, ANGPTL4, ANGPTL5, ANGPTL6, ANGPTL7, ANOS1, ANXA1, ANXA10, ANXA11, ANXA13, ANXA2, ANXA3, ANXA4, ANXA5, ANXA6, ANXA7, ANXA8, ANXA8L1, ANXA9, APLP1, APLP2, APOBR, APP, ARMCX2, ARSA, ARSB, ARSD, ARSF, ARSG, ARSH, ARSI, ARSJ, ARSK, ARSL, ASGR1, ASGR2, ASIC1, ASIC2, ASIC3, ASIC4, ASIC5, ASPN, ASTL, ASXL3, ATP6V1E1, ATP6V1E2, ATRN, ATRNL1, BACE1, BACE2, BCAN, BMP1, BMP10, BMP15, BMP2, BMP3, BMP4, BMP5, BMP6, BMP7, BMP8A, BMP8B, BMPER, BOC, C11orf24, C1QC, C1QTNF9, C1QTNF9B, C3, C4A, C4B, C5, CACNA1A, CADM1, CCBE1, CCDC186, CD109, CD180, CD207, CD209, CD248, CD302, CD69, CD93, CDCP2, CDKN2AIP, CDSN, CELA1, CELA2A, CELA2B, CELSR1, CELSR2, CELSR3, CFD, CFP, CHAD, CHADL, CHI3L1, CHI3L2, CHIA, CHID1, CHIT1, CHODL, CLC, CLEC10A, CLEC12A, CLEC12B, CLEC17A, CLEC18A, CLEC18B, CLEC18C, CLEC19A, CLEC1A, CLEC1B, CLEC2A, CLEC2B, CLEC2D, CLEC2L, CLEC3A, CLEC3B, CLEC4A, CLEC4C, CLEC4D, CLEC4E, CLEC4F, CLEC4G, CLEC4M, CLEC5A, CLEC6A, CLEC7A, CLEC9A, CNTN2, CNTN4, CNTN5, CNTN6, CNTNAP4, COCH, COL10A1, COL11A1, COL11A2, COL12A1, COL14A1, COL15A1, COL16A1, COL17A1, COL18A1, COL19A1, COL1A1, COL1A2, COL20A1, COL21A1, COL22A1, COL24A1, COL25A1, COL27A1, COL28A1, COL2A1, COL3A1, COL4A1, COL4A2, COL4A3, COL4A4, COL4A5, COL4A6, COL5A1, COL5A2, COL5A3, COL6A1, COL6A2, COL6A3, COL6A5, COL6A6, COL7A1, COL8A1, COL8A2, COL9A1, COL9A2, COLEC10, COLEC11, COLEC12, CORIN, CPA1, CPA2, CPA3, CPA4, CPA5, CPA6, CPAMD8, CPB1, CPB2, CPE, CPM, CPN2, CPO, CPVL, CPZ, CRACDL, CRB1, CRB2, CRELD1, CRELD2, CRIM1, CRISP1, CRISP2, CRISP3, CRISPLD1, CRISPLD2, CSMD1, CSMD2, CSMD3, CSPG4, CST1, CST11, CST2, CST3, CST4, CST5, CST6, CST7, CST8, CST9, CST9L, CSTL1, CTBS, CTRB1, CTRB2, CTRC, CTRL, CTSA, CTSB, CTSC, CTSD, CTSE, CTSF, CTSH, CTSK, CTSL, CTSO, CTSS, CTSV, CTSW, CTSZ, CUBN, DCC, DCN, DDRGK1, DHH, DLG1, DLG2, DLG3, DLG4, DLL3, DLL4, DMBT1, DSCAM, DSCAML1, DSPP, DUOX1, DUOX2, DYDC1, DYDC2, EFEMP1, EFEMP2, EGF, EGFL6, EGFL7, EGFLAM, EGLN1, EGLN2, EGLN3, ELSPBP1, EMSY, ENAH, ENDOU, EPPIN, EPPIN-WFDC6, EPX, ERC1, ERC2, EYS, F10, F11, F5, F7, F9, FAF2, FAT1, FAT4, FBLN1, FBLN2, FBLN5, FBLN7, FBN1, FBN2, FBN3, FBXO42, FCER2, FCGBP, FCN1, FCN2, FCN3, FGA, FGB, FGF1, FGF10, FGF11, FGF12, FGF13, FGF14, FGF16, FGF17, FGF18, FGF19, FGF2, FGF20, FGF21, FGF22, FGF23, FGF3, FGF4, FGF5, FGF6, FGF7, FGF8, FGF9, FGG, FGL1, FGL2, FIBCD1, FLRT1, FLRT2, FLRT3, FMOD, FN1, FRAS1, FREM1, FREM2, FREM3, FRMPD2, FRZB, FST, FSTL1, FSTL3, FSTL4, FSTL5, FZD1, FZD10, FZD2, FZD3, FZD4, FZD5, FZD6, FZD7, FZD8, FZD9, GALNS, GAS6, GDF1, GDF10, GDF11, GDF15, GDF2, GDF3, GDF5, GDF6, GDF7, GDF9, GLCE, GLDN, GLIPR1, GLIPR1L1, GLIPR1L2, GLIPR2, GNS, GP5, GPC1, GPC2, GPC3, GPC4, GPC5, GPC6, GREM1, GREM2, GRIP1, GZMH, HABP2, HAVCR1, HCFC1, HCFC2, HEG1, HMCN1, HMCN2, HMSD, HPN, HPX, HRNR, HSPG2, HYAL1, HYAL2, HYAL3, HYAL4, IDS, IGDCC4, IGFALS, IGLON5, IGSF10, IGSF21, IGSF9, IHH, IL12RB2, IL16, INHA, INHBA, INHBB, INHBC, INHBE, ISLR, ISLR2, ITGA1, ITGA11, ITGA2, ITGAM, ITGAX, JAG1, KCP, KERA, KLHDC1, KLHDC3, KLHDC4, KLK13, KLK14, KLK5, KLKB1, KLRB1, KLRC1, KLRC2, KLRC3, KLRD1, KLRF1, KLRF2, KLRG1, KLRG2, KLRK1, KMT2D, LAMA1, LAMA2, LAMA3, LAMA4, LAMA5, LAMB1, LAMB2, LAMB3, LAMB4, LAMC1, LAMC2, LAMC3, LAMP3, LAYN, LDLR, LEFTY1, LEFTY2, LGALS1, LGALS12, LGALS13, LGALS14, LGALS16, LGALS2, LGALS3, LGALS4, LGALS7, LGALS7B, LGALS8, LGALS9, LGALS9B, LGALS9C, LGALSL, LGI4, LGR4, LGR5, LGR6, LIN7A, LIN7B, LIN7C, LINGO1, LINGO2, LINGO3, LINGO4, LNX1, LNX2, LPA, LPO, LRCH2, LRFN1, LRFN3, LRFN5, LRG1, LRIG1, LRIG2, LRIG3, LRIT3, LRP1, LRP11, LRP12, LRP1B, LRP2, LRP4, LRP6, LRP8, LRRC15, LRRC24, LRRC26, LRRC3, LRRC32, LRRC38, LRRC3B, LRRC3C, LRRC4B, LRRC4C, LRRC55, LRRC70, LRRN1, LRRN2, LRRN3, LRRN4, LRRTM1, LRRTM2, LRRTM3, LRRTM4, LRTM1, LRTM2, LSAMP, LTBP1, LTBP2, LTBP3, LTBP4, LUM, LY75, LY75-CD302, LZTR1, MAGEE1, MAGI2, MAGI3, MAP7D1, MARCO, MATN1, MATN2, MATN3, MATN4, MBL2, MDC1, MEGF10, MEGF11, MEGF6, MEGF8, MEGF9, MEP1A, MEP1B, MFAP1, MFAP4, MFHAS1, MFRP, MGAM2, MMP1, MMP10, MMP11, MMP12, MMP13, MMP14, MMP15, MMP16, MMP17, MMP19, MMP2, MMP20, MMP21, MMP23B, MMP24, MMP25, MMP26, MMP27, MMP28, MMP3, MMP7, MMP8, MMP9, MNAT1, MPDZ, MPO, MRC1, MRC2, MST1, MSTN, MUC1, MUC12, MUC13, MUC16, MUC17, MUC19, MUC2, MUC20, MUC21, MUC22, MUC3A, MUC4, MUC5AC, MUC5B, MUC6, MUC7, MUSK, MYO18A, MYOC, NACA, NAPSA, NCAM1, NCAN, NECTIN1, NECTIN3, NECTIN4, NEGR1, NELL1, NELL2, NID1, NID2, NODAL, NOTCH1, NOTCH2, NOTCH3, NOTCH4, NPNT, NRP1, NRP2, NRROS, NRXN1, NRXN3, NTM, NTN1, NTN3, NTN4, NTN5, NTNG1, NTNG2, NUP214, NUP58, NUP62, NYX, OBSCN, OBSL1, OGFOD1, OGFOD2, OLFM1, OLFM2, OLFM3, OLFM4, OLFML1, OLFML2A, OLFML2B, OLFML3, OLR1, OMD, OPCML, OPTC, OTOG, OTOL1, OVCH1, OVCH2, OVGP1, P4HA1, P4HA2, P4HA3, P4HTM, PAPLN, PARD3B, PATJ, PCOLCE, PCOLCE2, PDGFA, PDGFB, PDGFC, PDGFD, PDZD2, PDZRN4, PEAR1, PGA3, PGA4, PGA5, PGC, PGF, PI15, PI16, PKD1, PKD1L2, PLA2R1, PLAT, PLAU, PLG, PLOD1, PLOD2, PLOD3, PODNL1, POLR2A, POM121, POM121C, POSTN, PPP1R9A, PRELP, PRG2, PRG3, PRG4, PROC, PROS1, PRRC2C, PRSS1, PRSS2, PRSS21, PRSS22, PRSS27, PRSS3, PRSS33, PRSS36, PRSS38, PRSS41, PRSS48, PRSS50, PRSS55, PRSS56, PRSS8, PRTG, PTGS1, PTGS2, PTPN13, PTPRA, PTPRB, PTPRC, PTPRD, PTPRE, PTPRF, PTPRG, PTPRK, PTPRM, PTPRS, PTPRT, PTPRU, PTPRZ1, PVR, PXDN, PXDNL, PZP, R3HDML, RABEPK, RECK, REG1A, REG1B, REG3A, REG3G, REG4, REN, RIPOR1, RNF111, RNF213, ROBO1, RTN4R, RTN4RL1, RTN4RL2, RXFP1, RXFP2, SCARF1, SCNN1A, SCNN1B, SCNN1D, SCNN1G, SCPEP1, SCUBE1, SCUBE2, SCUBE3, SDC1, SDC2, SDC3, SDC4, SDK1, SDK2, SELE, SELL, SELPLG, SEMA3A, SEMA3B, SEMA3C, SEMA3D, SEMA3E, SEMA3F, SEMA3G, SEMA4A, SEMA4B, SEMA4C, SEMA4D, SEMA4F, SEMA4G, SEMA5A, SEMA5B, SEMA6A, SEMA6B, SEMA6C, SEMA6D, SEMA7A, SERPINA1, SERPINA10, SERPINA11, SERPINA12, SERPINA2, SERPINA3, SERPINA4, SERPINA5, SERPINA6, SERPINA7, SERPINA9, SERPINB1, SERPINB10, SERPINB11, SERPINB12, SERPINB13, SERPINB2, SERPINB3, SERPINB4, SERPINB5, SERPINB6, SERPINB7, SERPINB8, SERPINB9, SERPINC1, SERPIND1, SERPINE1, SERPINE2, SERPINE3, SERPINF1, SERPINF2, SERPING1, SERPINH1, SERPINI1, SERPINI2, SEZ6, SEZ6L, SFRP1, SFRP2, SFRP4, SFRP5, SFTPA1, SFTPA2, SFTPD, SGSH, SHH, SLIT1, SLIT2, SLIT3, SLITRK1, SLITRK2, SLITRK3, SLITRK4, SLITRK5, SLITRK6, SMOC1, SMOC2, SNED1, SORL1, SP1, SPAM1, SPARC, SPARCL1, SPEG, SPINK1, SPINK14, SPINK2, SPINK4, SPINK5, SPINK6, SPINK7, SPINK9, SPINT1, SPINT2, SPINT3, SPINT4, SPOCK1, SPOCK2, SPOCK3, SPON1, SPON2, SPRR3, SSC5D, ST14, STS, STXBP4, SULF1, SULF2, SVEP1, TECTA, TENM2, TFPI, TFPI2, TG, TGFB1, TGFB2, TGFB3, TGFBI, THBD, THBS1, THBS2, THSD4, THSD7A, THSD7B, TIMP1, TIMP2, TIMP3, TIMP4, TINAG, TINAGL1, TLL1, TLL2, TLR1, TLR2, TLR3, TLR4, TLR5, TLR7, TLR8, TLR9, TMEFF1, TMEFF2, TMPRSS11A, TMPRSS11B, TMPRSS11D, TMPRSS11E, TMPRSS11F, TMPRSS12, TMPRSS13, TMPRSS15, TMPRSS2, TMPRSS3, TMPRSS4, TMPRSS5, TMPRSS6, TMPRSS7, TMPRSS9, TNC, TNFAIP6, TNN, TNR, TNRC18, TNRC6B, TNXB, TPBG, TPO, TPSAB1, TPSB2, TPSD1, TPSG1, TRIL, TRO, TSKU, TTN, TXNDC11, UBAP2L, UMOD, UNC5B, UNC5C, UNC5D, USH2A, VASN, VCAN, VEGFA, VEGFB, VEGFC, VEGFD, VIT, VTN, VWA2, VWCE, VWF, WFDC6, WFDC8, WFIKKN1, WFIKKN2, WIF1, WNT1, WNT10A, WNT10B, WNT11, WNT16, WNT2, WNT2B, WNT3, WNT3A, WNT4, WNT5A, WNT5B, WNT6, WNT7A, WNT7B, WNT8A, WNT8B, WNT9A, WNT9B, ZAN

Column: 41467_2024_48283_MOESM4_ESM.xlsx-Matrisome_functions-Human
Genes (509): A2M, A2ML1, ADAM10, ADAM11, ADAM15, ADAM17, ADAM2, ADAM22, ADAM23, ADAM9, ADAMTS13, ADAMTS5, ADAMTS8, ADIPOQ, AGT, AMBN, AMBP, AMELX, AMH, ANGPT1, ANGPT2, ANGPT4, ANGPTL1, ANGPTL2, ANGPTL3, ANGPTL4, ANXA1, ANXA2, ANXA3, ANXA4, ANXA5, ANXA7, AREG, ARTN, BDNF, BMP1, BMP10, BMP15, BMP2, BMP3, BMP4, BMP5, BMP6, BMP7, BMP8A, BMP8B, BTC, C1QL1, C1QTNF2, C1QTNF4, C1QTNF9, CCL1, CCL11, CCL13, CCL14, CCL15, CCL16, CCL17, CCL18, CCL19, CCL2, CCL20, CCL21, CCL22, CCL23, CCL24, CCL25, CCL26, CCL27, CCL28, CCL3, CCL3L3, CCL4L1, CCL5, CCL7, CCL8, CD109, CFC1, CFC1B, CLCF1, CLEC11A, CLEC12B, CLEC4D, CLEC7A, CNTF, COL16A1, COL1A1, COL1A2, COL28A1, COL2A1, COL3A1, COL4A1, COL4A3, COL5A1, COL6A1, COL6A3, COL7A1, COLEC10, COMP, CPN2, CRIM1, CRIPTO, CRLF1, CSF1, CSF2, CSF3, CSH1, CSHL1, CSPG5, CST1, CST11, CST2, CST3, CST4, CST5, CST6, CST7, CST8, CST9, CST9L, CSTA, CSTB, CSTL1, CTF1, CTHRC1, CTSA, CTSC, CTSH, CX3CL1, CXCL1, CXCL10, CXCL11, CXCL12, CXCL13, CXCL14, CXCL2, CXCL3, CXCL5, CXCL6, CXCL8, CXCL9, DMP1, EBI3, ECM1, ECM2, EDA, EDIL3, EFEMP1, EGF, EGFL6, EGFL7, EGFL8, ELFN1, ELFN2, EMILIN1, EPGN, EPO, EREG, ESM1, F2, F7, FAM20A, FASLG, FBLN1, FBLN5, FBN1, FCN1, FGA, FGB, FGF1, FGF10, FGF11, FGF12, FGF13, FGF14, FGF16, FGF17, FGF18, FGF19, FGF2, FGF20, FGF21, FGF22, FGF23, FGF3, FGF4, FGF5, FGF6, FGF7, FGF8, FGF9, FGFBP1, FGFBP2, FGFBP3, FGG, FLT3LG, FN1, FST, GAS6, GDF1, GDF10, GDF11, GDF15, GDF2, GDF3, GDF5, GDF6, GDF7, GDF9, GDNF, GH1, GH2, GPC1, GPC3, GREM1, HBEGF, HGF, HMSD, HRG, HSPG2, HTRA1, HTRA3, HTRA4, HYAL2, IBSP, IFNA1, IFNA10, IFNA14, IFNA16, IFNA17, IFNA2, IFNA21, IFNA4, IFNA5, IFNA6, IFNA7, IFNA8, IFNB1, IFNE, IFNG, IFNK, IFNW1, IGF1, IGF2, IGFALS, IGFBP1, IGFBP2, IGFBP3, IGFBP4, IGFBP5, IGFBP6, IGFBP7, IGFBPL1, IHH, IL10, IL11, IL12A, IL12B, IL13, IL15, IL16, IL17A, IL17B, IL17C, IL17D, IL17F, IL18, IL19, IL1A, IL1B, IL1RN, IL2, IL20, IL22, IL23A, IL24, IL25, IL26, IL3, IL34, IL38, IL4, IL5, IL6, IL7, IL9, INHA, INHBA, INHBB, INHBC, INHBE, INS, INS-IGF2, INSL3, INSL5, INSL6, ITIH1, ITIH2, ITIH3, ITIH4, ITIH5, ITIH6, KAZALD1, KITLG, KNG1, LAMA1, LAMA2, LAMA3, LAMA4, LAMA5, LAMB2, LEFTY1, LEFTY2, LEP, LGALS3, LGALS8, LGI1, LIF, LRG1, LTA, LTB, LTBP1, LTBP2, LTBP3, LTBP4, MBL2, MDK, MEGF10, MFGE8, MMP14, MMP15, MMP16, MMP17, MMP24, MST1, MSTN, MUC4, NGF, NODAL, NPNT, NRG1, NRG2, NRG3, NRG4, NRTN, NTF3, NTF4, NTN3, OGN, OSM, PAPLN, PCOLCE, PCOLCE2, PCSK6, PDGFA, PDGFB, PDGFC, PDGFD, PF4, PF4V1, PGF, PI3, PLAT, PLG, PLXNB1, PLXNC1, PPBP, PRL, PSPN, PTN, PXDN, REG1A, RELN, RSPO1, RSPO2, RSPO3, RSPO4, S100A12, S100A13, S100A14, S100A4, S100A7, S100A8, S100A9, S100B, S100P, SEMA3A, SEMA3B, SEMA3C, SEMA3D, SEMA3E, SEMA3F, SEMA3G, SEMA4A, SEMA4B, SEMA4C, SEMA4D, SEMA4F, SEMA4G, SEMA5A, SEMA5B, SEMA6A, SEMA6B, SEMA6C, SEMA6D, SEMA7A, SERPINA1, SERPINA10, SERPINA11, SERPINA12, SERPINA3, SERPINA4, SERPINA5, SERPINA6, SERPINA7, SERPINA9, SERPINB1, SERPINB10, SERPINB11, SERPINB12, SERPINB13, SERPINB2, SERPINB3, SERPINB4, SERPINB5, SERPINB6, SERPINB7, SERPINB8, SERPINB9, SERPINC1, SERPIND1, SERPINE1, SERPINE2, SERPINE3, SERPINF1, SERPINF2, SERPING1, SERPINH1, SERPINI1, SERPINI2, SFRP1, SFRP2, SHH, SLIT1, SLIT2, SLIT3, SLPI, SPOCK1, SPOCK2, SPOCK3, SPP1, SRPX2, TGFA, TGFB1, TGFB2, TGFB3, TGFBI, THBS1, THBS4, THPO, TIMP1, TIMP2, TIMP3, TIMP4, TNF, TNFSF10, TNFSF11, TNFSF12-TNFSF13, TNFSF13, TNFSF13B, TNFSF14, TNFSF15, TNFSF18, TNFSF4, TNFSF8, TNFSF9, TNN, TNXB, VEGFA, VEGFB, VEGFC, VTN, VWDE, VWF, WFIKKN1, WFIKKN2, WIF1, WNT1, WNT10A, WNT10B, WNT11, WNT16, WNT2, WNT2B, WNT3, WNT3A, WNT4, WNT5A, WNT5B, WNT6, WNT7A, WNT7B, WNT8A, WNT8B, WNT9A, WNT9B, XCL1, XCL2, ZP3

Column: 41467_2024_48283_MOESM7_ESM.xlsx-Matrisome_genes_in_GO0007276-Unnamed_1
Genes (7): ACE, ADAMTS1, BMP4, BMP8A, CTSL, MMP19, WNT4
